Gene lists read by software from the paper's tables and supplementary files (Rummagene). Names were converted to human gene symbols, whatever the organism studied; row order is not kept.

Genes (8): ARG1, CCR2, CD163, CD68, CD80, CD86, SIGLEC1, TEK
Column: fcell-09-692800.nxml--Immunophenotype

Paper: PMC8264427
